Paper: PMC8138987
Gene lists read by software from the paper's tables and supplementary files (Rummagene). Names were converted to human gene symbols, whatever the organism studied; row order is not kept.

Column: 12920_2021_989_MOESM1_ESM.docx-0-Gene_symbol
Caption: With a threshold of |MM|≥ 0.8 and |GS|≥ 0.2, 252 and 2**1**  Additional file 1. 55 overlapped genes and their corresponding module color
Genes (54): ACADL ALDH2 ANXA3 APCDD1L ATP1A2 ATP1B1 BCAT1 C6 CA12 CCL19 CD52 CD93 COCH COL6A6 COXFA4L2 CTHRC1 EHBP1 ENPP2 FAM20A FCGR1A FREM1 GMFG IBSP IGSF10 LAPTM5 MAOA MMP12 MYOC PDZRN4 PLAUR PLPP3 PTGDS RAC2 RHOU SCARA5 SCG2 SGCE SHC4 SLC16A9 SLPI SPOCK1 SPP1 STMN2 TCEAL2 THBS2 THY1 TMEM158 TNC TREM1 TSPAN7 UST VAT1L VMO1 WASF3
